Paper: PMC12820340
Source: Rummagene, which extracts columns of genes from supplementary tables. Genes are given as human symbols even where the study used another organism, and not in the table's order.

Column: 41467_2025_67434_MOESM6_ESM.xlsx-Figure_6b-Unnamed_0
Genes (5): TPM2 MYH3 FBN2 MYH8 PIEZO2
